Source: Rummagene, which extracts columns of genes from supplementary tables. Genes are given as human symbols even where the study used another organism, and not in the table's order.

Genes (5): ACAN, COL2A1, COMP, GAPDH, SOX9
Column: biomedicines-11-01314.nxml--Primer
Caption: The primer sequences used in this experiment are listed in **Table 1**  Description and characteristics of primers used for RT-qPCR18SGAPDHACANCOL2A1SOX9COMP

Paper: PMC10216067
